Paper: PMC9940421
Source: Rummagene, which extracts columns of genes from supplementary tables. Genes are given as human symbols even where the study used another organism, and not in the table's order.

Column: 10194_2023_Article_1547.nxml--Genes_potentially_implicated
Caption: mutation clinically express the disease. FHM is genetically heterogeneous and is subdivided into FHM1, FHM**2**  Other genes potentially implicated in familial hemiplegic migraine (FHM)PKNDSLC4A4ATP1A3SLC1A3SLC2A1ATP1A4
Genes (6): CTSK, SLC1A3, ATP1A4, SLC2A1, SLC4A4, ATP1A3
